Paper: PMC12582346
Gene lists read by software from the paper's tables and supplementary files (Rummagene). Names were converted to human gene symbols, whatever the organism studied; row order is not kept.

Column: AJCO-21-660-s001.docx-1-Target_Genes
Genes (6): BRAF, GRB2, KRAS, MAP2K1, MAPK1, SOS1
